Paper: PMC9741798
Source: Rummagene, which extracts columns of genes from supplementary tables. Genes are given as human symbols even where the study used another organism, and not in the table's order.

Column: 12920_2022_1413_MOESM7_ESM.docx-0-id
Caption: 3D, and their coefficients were displayed in Fig. 3E. However, only RB Binding Protein **7**  Additional file 7. Table S6: The univariate Cox regression of the Top 30 genes showing the highest degree
Genes (30): MORF4L2, KAT2A, ING3, FOXO3, CHD4, FOXO1, RUVBL1, KAT2B, KAT6B, HDAC2, DMAP1, WDR5, YEATS2, EP400, RBBP4, RBBP7, MCRS1, TP53, KAT5, TRRAP, KANSL1, MAP3K7, RUVBL2, MORF4L1, HDAC1, BRCA1, MLLT3, POLE3, MRGBP, ACTL6A

Column: 12920_2022_1413_MOESM6_ESM.docx-0-Genes
Caption: Top 30 genes with the highest degree value were determined (Fig. 3C, Additional file **6**)  Additional file 6. Table S5: The importance of genes in the PPI network
Genes (146): TAF6, BRCA2, NAA30, EID1, BRD8, MCM3AP, GATA2, ACTL6A, IRF4, NAA10, TAF5, NAA15, BAZ1A, NFYA, SIRT3, TRAF6, MUC1, BRCA1, ENY2, TRIM16, MTA2, TAF9, AKT2, NCOA3, SETD5, VPS72, FLCN, PIN1, KLF15, DIP2B, MORF4L2, MAP3K7, FOXP3, JADE3, NFKB1, RUVBL2, NCOA1, LIF, IWS1, SUPT7L, WDR5, FADD, KAT6B, PER1, RUVBL1, PIP4K2C, CHEK1, SOX4, TAF6L, APBB1, ATF2, HAT1, NAA50, NOC2L, TAF5L, BRPF3, SMARCB1, MLLT3, AKT3, MCRS1, CTBP1, PHF14, NFYB, TXN, ESCO1, ING3, RPS6KA4, MBTD1, SPI1, SMAD4, NAA25, JADE1, TADA2A, RBBP7, IL1B, BAG6, ATXN7L3, RBBP4, ARID5A, PRKAA2, ZMPSTE24, MRGBP, MAPK3, KANSL2, EP400, MORF4L1, DMAP1, CHD4, PAXIP1, KANSL3, MSL1, OGT, PRKAA1, KAT2B, TNFRSF1B, KANSL1, KAT5, PYGO2, HDAC5, TAF4, ARRB1, NAP1L2, TAF12, HDAC1, LEF1, FOXO4, SRCAP, CRTC2, TAF10, ZZZ3, HCFC1, TAF2, HDAC2, TP53, DIP2A, NFKBIA, KAT2A, RAPGEF3, MAP2K6, NAA20, PHF20L1, NOS1, CAMK1, NAA35, KAT7, MECP2, SNCA, SET, PCGF2, TADA1, MYOCD, YEATS2, TRADD, NFYC, FOXO1, TRRAP, NAA40, MLLT1, POLE3, TXNIP, TWIST1, ATAT1, PIH1D1, FOXO3, IKBKB, PARK7
